Source: Rummagene, which extracts columns of genes from supplementary tables. Genes are given as human symbols even where the study used another organism, and not in the table's order.

Genes (9): CDH22 FSTL4 JADE2 PCDH11X PCSK6 SEMA5A TOMM22 TOMM7 TOX2
Column: mmc6.docx-0-Close_protein_coding_gene

Genes (6): FSTL4 JADE2 PCDH11X PCSK6 SEMA5A TOMM7
Column: mmc7.docx-0-Input

Genes (12): ASIP CBFA2T2 FAM110B FCHSD2 IQSEC1 KIF13B PRDM16 PTP4A2 TOX TSLIG1 UBXN2B ZNF341
Column: mmc8.docx-0-Mutation_type_Close_protein_coding_gene_1

Genes (10): CBFA2T2 FCHSD2 IQSEC1 KIF13B PRDM16 PTP4A2 TOX TSLIG1 UBXN2B ZNF341
Column: mmc9.docx-0-Input

Paper: PMC11402601
